Paper: PMC3314662
Gene lists read by software from the paper's tables and supplementary files (Rummagene). Names were converted to human gene symbols, whatever the organism studied; row order is not kept.

Column: pone.0033625.s001.xls-Dataset_1a_transcripts_P_0_05-Gene_Symbol
Caption: uterine horn samples in the presence of blastocysts compared to oocytes is presented in **Dataset S1**  List of candidate transcripts differentially expressed in the uterine horn in the presence of the embryos at the blastocyst stage compared to the presence of oocytes. (XLS)  Click here for additional data file
Genes (160): ADAM10 ADK ALDH1A1 ALDH7A1 ANK3 ANXA4 APPBP2 ARCN1 ARFGAP3 ARHGAP5 ARL4A ARPC1A ATP5MC2 ATP6V1A ATRX AZIN1 BCAR3 BNC2 CASP3 CAV2 CCT3 CCT6A CD55 CDC16 CDC27 CDC5L CLDN10 CLDND1 CLIC4 CLTC COPB1 COPS5 CREM CXADR DARS1 DAZAP2 DENND10 DLGAP2 DNAJA1 DNAJC8 EMP1 ENTPD1 EPS15 ERBIN ERLIN1 FAR1 FBXO21 FNDC3A GABRP GALNT1 GGH GGPS1 GJA1 GLO1 GOLGA5 GPR183 GRIK1 GRIN2B H1-3 H2AZ2 HADHB HLCS HNRNPR IFT57 IMPA2 IPO7 KPNA3 KRIT1 LAP3 MAP7 MAPK9 MARCHF5 MBNL1 MIA2 MIB1 MINPP1 MRPL3 MTCH2 MTSS1 MYO1B NIFK NPTN NRDC NUDT9 NUS1 PABPC1 PDIA3 PHACTR2 PICALM PIN4 PNRC2 PPP1CC PPP1R12A PPP2R5E PPP3CB PSMD14 PTPRK RAB14 RABEP1 RAP1A RASAL2 RBM18 RBM39 RBPJ RDX REEP5 RHOBTB3 ROCK1 S100G SAR1B SEC22B SEC63 SENP6 SEPTIN7 SKIC3 SLC15A2 SLC31A2 SLC35F5 SLC38A1 SLCO1A2 SMARCA5 SNTB1 SNX6 SOX4 SREK1 SRSF11 STK38L STRADB TAX1BP1 THOC1 TICAM2 TM4SF1 TMEM183A TMX3 TOP2B TPD52 TPM3 TRAM1 TRAPPC4 TRIM24 TSPAN7 TST UBE2D2 UBE2H UBE3A UFL1 USP53 VDAC1 VPS35 VPS4B WAC WIF1 YES1 ZCCHC8 ZDHHC17 ZFP91 ZHX1 ZKSCAN1 ZNF277 ZNF583

Column: pone.0033625.s001.xls-Dataset_1a_transcripts_P_0_05-Homologene_ID
Genes (115): ADAM10 ADK ALDH1A1 ALDH7A1 ANXA6 ARCN1 ARFGAP3 ARHGAP5 ARPC1A ATP5MC2 AZIN1 CASP3 CCT3 CCT6B CDC5L CLDN10 CLDND1 CLTC COPB1 COPS5 CR1 CREB1 CTAGE6 CXADR DARS1 DAZAP2 DENND10 DNAJA1 DNAJC8 EEF1G ENTPD1 ERLIN1 FAF2 GALNT13 GGH GLO1 GOLGA5 GPR183 H1-2 HADHB HLCS IFT57 IMPA2 ISOC1 KRIT1 LAP3 LGR4 MARCHF5 MRPL3 MSN MTCH2 MYO1B NIFK NIP7 NPTN NRDC NUDT9 NUS1 OCIAD1 PABPC3 PDIA3 PICALM PIN4 PNRC2 PPP1CC PPP3CB PSMD14 PTPRK RAB14 RASAL2 RBM18 RBM39 RBPJ S100G SEC22B SEC63 SENP6 SKIC3 SLC15A2 SLC31A2 SLC35F5 SLC38A1 SMARCA5 SNRNP40 SNTB1 SNX6 SRC SREK1 SRSF11 STRADB SYNCRIP TAX1BP1 THOC1 TM4SF1 TMBIM4 TMED7 TMEM183A TOP2A TPD52 TPM3 TRAM1 TRAPPC4 TRIM24 TST UBE3A UFL1 USP53 VDAC1 VPS35 VPS4B WAC ZCCHC8 ZDHHC17 ZHX1 ZNF277

Column: pone.0033625.s002.xls-A_Biological_function-Unnamed_7
Caption: information regarding the number of transcripts involved in each pathway can be found in **Dataset S2**  Biological function and pathways of differentially expressed transcripts organised according to KEGG database. A) Biological function of differentially expressed transcripts classified on the basis KEGG database hierarchy. The column A represents the first level of organization (central pie in Figure 5). The column B displays the second level of organization (lateral pies in Figure 5). The column C represents the transcripts differentially expressed in our study. B) Representation of pathways information of differentially expressed transcripts on the basis of KEGG database.(XLS)  Click here for additional data file
Genes (34): ADAM10 ANK3 ARL4A ARPC1A ATRX CCT3 CCT6A CDC16 CLDN10 CXADR DNAJA1 DNAJC8 FBXO21 H1-3 H2AZ2 MAP7 MYO1B PIN4 PPP2R5E PSMD14 PTPRK RAB14 RAP1A RHOBTB3 SEC63 SLCO1A2 SMARCA5 SOX4 TOP2B TPM3 UBE2H UBE3A VPS4B ZNF583
